Gene lists read by software from the paper's tables and supplementary files (Rummagene). Names were converted to human gene symbols, whatever the organism studied; row order is not kept.

Genes (11): ATM BRCA1 BRCA2 BRIP1 PC RAD50 RAD51D RECQL4 RET TP53 WRN
Column: 41525_2024_Article_446.nxml-Table_2-Unnamed_0

Genes (22): ATM BRCA1 BRCA2 BRIP1 CDH1 CHEK2 EPCAM HOXB13 MLH1 MSH2 MSH6 NF1 PALB2 PMS2 PTEN RAD50 RAD51C RAD51D RECQL4 RET STK11 TP53
Column: 41525_2024_446_MOESM1_ESM.pdf-1-Unnamed_0

Genes (10): APC ATM BARD1 BRCA2 BRIP1 PMS2 RECQL4 RET SDHD WRN
Column: 41525_2024_446_MOESM1_ESM.pdf-2-Unnamed_0

Paper: PMC11586404
